Paper: PMC10594094
Gene lists read by software from the paper's tables and supplementary files (Rummagene). Names were converted to human gene symbols, whatever the organism studied; row order is not kept.

Column: S205647242300515Xsup001.docx-1-
Caption: Faller et al. supplementary materialFaller et al. supplementary material
Genes (17): RPS15, RPS24, RPS28, RPS16, PSMD1, RPS25, RPS19, RPS23, RPS18, RPS21, RPS26, RPS20, RPS13, RPS5, RPS17, RPS29, RPS27

Column: S205647242300515Xsup001.docx-2-
Caption: Faller et al. supplementary materialFaller et al. supplementary material
Genes (18): RPS29, RPS20, RPS24, RPS16, RPS25, RPS5, RPS23, RPS17, PSMD1, RPS13, RPS19, RPS18, FAU, RPS15, RPS28, RPS26, RPS27, RPS21

Column: S205647242300515Xsup001.docx-3-
Caption: Faller et al. supplementary materialFaller et al. supplementary material
Genes (16): RPS20, RPS16, RPS28, RPS15, PSMD1, RPS27, RPS18, RPS21, RPS25, RPS19, RPS23, RPS24, RPS26, RPS5, RPS17, RPS13

Column: S205647242300515Xsup001.docx-4-
Caption: Faller et al. supplementary materialFaller et al. supplementary material
Genes (19): RPS24, HTR1E, RPS29, RPS26, RPS23, RPS13, RPS19, FAU, RPS17, RPS28, RPS18, RPS5, RPS25, RPS20, PSMD1, RPS27, RPS16, RPS21, RPS15
